Paper: PMC6917852
Source: Rummagene, which extracts columns of genes from supplementary tables. Genes are given as human symbols even where the study used another organism, and not in the table's order.

Column: v1.xml-Table_2-Primers
Genes (7): HSPA5, GAPDH, DDIT3, ATF6, ATF4, HSP90B1, XBP1
